Source: Rummagene, which extracts columns of genes from supplementary tables. Genes are given as human symbols even where the study used another organism, and not in the table's order.

Genes (85): AGR2 AHSG AMBN ARHGEF38 AXDND1 CADPS CAMP CCR9 CELA3A CNPY1 CRCT1 CSAG2 CYP11B1 CYP17A1 EDDM3A FGF23 FGF6 FOXA1 GABRA2 GAD1 GALP GATA4 GCNT4 GDA GHRHR GHSR GLRA1 HABP2 HMGB4 HOXD11 HTR1A IFNA17 IGF2BP1 IL17A IRX2 IRX6 KL KRT84 MAGEA12 MEP1B MMD2 MNX1 MUC17 NANOG NEXMIF NKX2-5 NPAP1 OLIG1 OR10X1 OR4D2 OR4F15 OR51I2 OR52M1 OR52R1 OR5D14 PAX5 PCSK6 PLA2G2F PPM1L PTH RGPD1 RIPPLY2 RLBP1 RNF186 RTL9 SCNN1B SCNN1G SCTR SERPINA10 SERPINA11 SERPIND1 SEZ6L SHH SLC38A8 SLC4A10 ST8SIA6 SYT14 TCN1 TFAP2B THSD7B TIGD3 TMEM72 TRIM9 UNCX WFIKKN2
Column: srep26001-s1.xls-Supplementary_Table_S1-Table_S1_Subtype-specific_up-regulated_and_down-regulated_gene_sets_of_nine_SOC_subtypes
Caption: Supplementary Table S1

Genes (63): ASB10 BEND2 C9orf57 CCL3L3 CD3D CD40LG CD96 CRYBB3 CTLA4 DCANP1 DEFB121 DPEP3 EPB42 FAM180A FAM180B FCRL5 FGF7 GABRB2 GPR171 GPR50 GZMM ICOS IFNG IL18RAP IL2 IL21R ITK KLF17 KRTAP5-3 LELP1 LTA LYZL6 MAGEB3 MAGEB4 MMP20 MMP27 MS4A1 ODF4 OR10H3 OR10H5 OR4C15 OR4C16 OR4D10 OR4L1 OR5A2 OR7G2 OR9G9 OTUD6A PLSCR5 POM121L12 PYHIN1 SFRP2 SIRPG SLAMF1 SLITRK1 SPIC TARM1 TARP TBX21 TIFAB TMSB4Y TNFRSF13B VCX2
Column: srep26001-s1.xls-Supplementary_Table_S1-Unnamed_1
Caption: Supplementary Table S1

Genes (18): ASB10 C2 C9orf57 COX7B2 CST11 CT45A5 DPEP3 HCRT OR10H3 OR10X1 OR4D2 OR4F15 OR4L1 OR7G2 POM121L12 REN SSX4 TGM7
Column: srep26001-s1.xls-Supplementary_Table_S1-Unnamed_2
Caption: Supplementary Table S1

Genes (41): ANXA8L1 ATP1A3 BTNL3 C1orf94 C7orf33 CACNG3 CCR9 CDH22 CNPY1 CXCR2 CYP4F22 DEFB121 DNAJC5G FGF23 FOXA1 GHRHR GHSR HPR IGFN1 IL17A KLHL34 LELP1 MUC17 NEFL NPHS2 NYX OR4C15 OR52A1 OR52A5 OR52M1 OR52R1 OR5A2 PLSCR5 RP1L1 SERPINA11 SEZ6L SHH SLC22A12 TARM1 TNS4 WFIKKN2
Column: srep26001-s1.xls-Supplementary_Table_S1-Unnamed_3
Caption: Supplementary Table S1

Genes (15): ABCA13 ARHGEF38 BTNL3 C3 C6orf141 CADPS DEFB121 ESR2 HMGB4 MLN NPAP1 OR2A2 OR51I2 OR5D14 OR6T1
Column: srep26001-s1.xls-Supplementary_Table_S1-Unnamed_4
Caption: Supplementary Table S1

Genes (82): AGXT2 AMBN AMPD1 APCDD1L ASB10 ASPN BEND2 CACNG3 CD79A CELA3A CT45A5 DIO2 DNAJC5G EPB42 FCRL2 FCRL3 FCRL5 FCRLA FGF7 GABRA2 GAP43 GHSR HPR IFNA17 IGF2BP1 INSRR KRT24 LELP1 LGALS7 LYZL6 MAGEB3 MAGEB4 MGAT4C MMD2 MNX1 MS4A1 MUC17 MUC7 MYH2 MYL10 NEFL NKX2-3 NKX2-5 NPHS2 OR10H3 OR10H5 OR10X1 OR4C15 OR4C16 OR4D2 OR4F15 OR4L1 OR52A1 OR52A5 OR5A2 OR7G2 OR9G9 OTUD6A PHOX2B PLSCR5 POM121L12 PTGFR RFPL4B RIPPLY2 RNF186 SCNN1B SERPINA11 SEZ6L SFRP2 SHD SLC22A12 SLC22A3 SLITRK1 SVEP1 TARM1 TCN1 TFAP2B TLL1 TMSB4Y TNFRSF13B TNFSF11 UNCX
Column: srep26001-s1.xls-Supplementary_Table_S1-Unnamed_5
Caption: Supplementary Table S1

Genes (8): C4A CDH22 FGF23 OR4C15 OR51I2 OTUD6A TMEM72 TSPAN19
Column: srep26001-s1.xls-Supplementary_Table_S1-Unnamed_6
Caption: Supplementary Table S1

Genes (114): AMPD1 ANKRD22 ARHGEF38 ARSH BEND2 CAMP CCL3L1 CCL3L3 CD274 CD38 CD3G CD40LG CDH12 CELA3A CLEC6A COX7B2 CRCT1 CTLA4 CXCL13 CXCR6 CYP4F22 DCANP1 DNAJC5B DPPA3 EPB42 FCRL2 FCRL3 FCRL5 FCRLA FGF6 GBP5 GHSR GPR171 HCRT HMGB4 HTRA4 ICOS IFNA17 IFNG IFNL1 IL17A IL18RAP IL2 IL21R IRF4 IRX2 ITK KCNA3 KRT24 KRTAP5-3 LAX1 LY9 MAGEB3 MEP1B MGAT4C MMD2 MMP12 MNX1 MUC17 MUC7 MYL10 MYL2 NKX2-5 NYX OLIG1 OR10H3 OR2A2 OR4D10 OR4D2 OR4F15 OR4L1 OR5A2 OR5D14 OR9G9 PAX5 PDCD1LG2 PHOX2B PLA2G2D PLSCR5 PPIAL4A PTGFR PTH PYHIN1 REN RFPL4B RNF186 RPL10L RTL9 SERPINA11 SH2D1A SHD SIRPG SLAMF1 SLAMF6 SLAMF7 SLC22A2 SLC2A7 SPIC ST8SIA6 TARM1 TARP TBX21 TCN1 TESPA1 TFAP2B TIFAB TIGIT TNFRSF13B TNFRSF17 UBASH3A UNCX VCX2 VEGFD ZNF831
Column: srep26001-s1.xls-Supplementary_Table_S1-Unnamed_7
Caption: Supplementary Table S1

Genes (12): C5 CHI3L2 CYP4F22 DEFB121 NYX OR4C16 OR52A1 OR9G9 POM121L12 SERPINA11 SULT1C3 TARM1
Column: srep26001-s1.xls-Supplementary_Table_S1-Unnamed_8
Caption: Supplementary Table S1

Genes (79): ADGRB3 AHSG AMBN BEND2 C7orf33 C9orf57 CACNA1G CADPS CELA3A CNPY1 COL24A1 COL26A1 COX7B2 CRCT1 CSAG2 EYA4 FGF23 FGF6 GABRA2 GALP GHSR GLRA1 GPR50 HABP2 HMGB4 HOXD11 HOXD13 HTR1A IFNK IGF2BP1 IGFN1 KLHL34 KRTAP5-3 LELP1 LGALS7 LIN28B MAGEA12 MGAT4C MMD2 MUC17 MUC4 MUC7 MYH2 MYL2 NEFL NPAP1 NPHS2 ODF4 OR10H3 OR10H5 OR10X1 OR4C15 OR4F15 OR51I2 OR5A2 OR5D14 OTUD6A PATE1 PHOX2B PNPLA5 PTH1R RIPPLY2 RLBP1 RNF186 RPL10L RTL9 SHH SLC22A12 SLITRK1 SSX4 SYT14 TFAP2D TKTL1 TMEFF2 TMEM72 TSPAN19 UNCX VCX2 WFIKKN2
Column: srep26001-s1.xls-Supplementary_Table_S1-Unnamed_9
Caption: Supplementary Table S1

Genes (17): BEND2 C1orf94 C6 CRCT1 GHRHR MMP20 MMP27 MUC4 MUC7 MYL2 NEFL OR5A2 OR9G9 PLA2G2F SEZ6L TFAP2D WFDC12
Column: srep26001-s1.xls-Supplementary_Table_S1-Unnamed_10
Caption: Supplementary Table S1

Genes (66): AGXT2 AHSG AMBN ARHGEF38 C9orf57 CACNG3 CDH12 CELA3A CLEC6A CNPY1 CSAG2 CST11 CT45A5 DEFB121 EDDM3A FCRL5 FGF23 GABRA2 GPR50 HOXD13 HTR1A IFNA17 IFNG LELP1 LIN28B LYZL6 MAGEA12 MGAT4C MS4A1 MUC17 NKX2-3 NPHS2 OR10H3 OR10H5 OR10X1 OR4C15 OR4C16 OR4D2 OR4F15 OR51I2 OR52A1 OR52A5 OR52R1 OR5D14 OTUD6A PHOX2B PLA2G2D POM121L12 PTH RFPL4B RNF186 SCTR SLC22A12 SLITRK1 SOX2 SPIC SULT1C3 SYT14 TARM1 TFAP2B TMEM72 TMSB4Y TNFRSF13B TRIM9 TSPAN19 UNCX
Column: srep26001-s1.xls-Supplementary_Table_S1-Unnamed_11
Caption: Supplementary Table S1

Genes (84): ADGRB3 AGXT2 AMBN ARL5C AXDND1 BHMT2 C10orf105 C10orf53 C7 C7orf33 CACNA1G CACNG3 CELA3A CNPY1 COX7B2 CSAG2 CST11 DLL3 DNAJC5G DPPA3 FGF23 FGF6 FMR1NB GABRA2 GALP GJD4 GMCL2 GPR179 GPR50 HOXD11 HOXD13 IFNL1 IFNL3 IGF2BP1 IGFN1 INSRR KLHL34 KRT24 KRT84 KRTAP5-3 LGALS7 LIN28B MAGEA12 MAP1LC3C MEIOB MGAT4C MMD2 MYH2 MYL10 MYL2 NEFL NKX2-5 NPHS2 ODF4 OR10H5 OR4C15 OR52A5 PHOX2B PLSCR5 PNPLA5 RIPPLY2 RNF175 RP1L1 RPL10L SCTR SHD SLC22A12 SLC22A2 SLC2A7 SLC38A8 SLITRK1 SSX4 ST6GALNAC3 SYT14 TKTL1 TMEFF2 TMSB4Y TNFSF11 TSPAN19 UNCX VCX2 WFDC12 WFIKKN2 ZYG11A
Column: srep26001-s1.xls-Supplementary_Table_S1-Unnamed_12
Caption: Supplementary Table S1

Genes (40): C6orf141 CCL3L1 CCL3L3 CRCT1 CYP11B1 DCANP1 DEFB121 DIO2 FGF7 GHRHR GPR171 HP HPR IFNA17 IFNK IL17A ITK KLRB1 MEP1B MMP27 MS4A1 MUC17 MUC7 OR10H3 OR10X1 OR4C16 OR4F15 OR4L1 OR52M1 OR5A2 OR5D14 OR7G2 OR9G9 POM121L12 SERPINA11 SEZ6L SOX2 TARM1 TCN1 ZNF831
Column: srep26001-s1.xls-Supplementary_Table_S1-Unnamed_13
Caption: Supplementary Table S1

Genes (88): ADGRG5 AKR1D1 AMPD1 ANKRD22 ANXA10 CCR7 CD2 CD274 CD38 CD3D CD3E CD3G CD40LG CD79A CD96 CHIT1 CLEC6A CTLA4 CXCL13 CXCL9 CXCR6 CXorf65 CYP4F22 DCANP1 DEFB121 DNAJC5B FCRL2 FCRL3 FCRL5 FCRLA GBP5 GHSR GPR171 GZMM HTRA4 ICOS IFNG IL17A IL18RAP IL2 IL21R IRF4 ITK JCHAIN KCNA3 KLRB1 LAX1 LCK LTA LY9 LYZL6 MMP12 MS4A1 MUC17 NUGGC OR10X1 OR52M1 OR5D14 OR7G2 P2RX1 P2RY14 P2RY8 PAX5 PDCD1LG2 PLA2G2D PTH PYHIN1 RFPL4B S1PR4 SCNN1B SH2D1A SIRPG SLA2 SLAMF1 SLAMF6 SLAMF7 SPIC STAT4 TARP TBX21 TESPA1 TIFAB TIGIT TNFRSF13B TNFRSF17 UBASH3A ZAP70 ZNF831
Column: srep26001-s1.xls-Supplementary_Table_S1-Unnamed_14
Caption: Supplementary Table S1

Genes (55): ADGRB3 BEND2 C10orf53 C1orf94 CRCT1 EDDM3A FGF23 FGF6 GABRA2 GPR50 HABP2 HTR1A INSRR IRX2 KLHL34 LIN28B MMD2 MNX1 MUC7 NANOG NPAP1 NYX OR10H3 OR10H5 OR4C15 OR4D10 OR4D2 OR4F15 OR4L1 OR52A1 OR52A5 OR5A2 OR6T1 OR9G9 OTUD6A PHOX2B PLPPR3 PLSCR5 PNPLA5 RLBP1 SCTR SERPINA10 SEZ6L SLC22A12 SLC38A8 SLITRK1 SSX4 TARM1 TEX13A TFAP2D TMEM72 TMSB4Y TSPAN19 UNCX WFIKKN2
Column: srep26001-s1.xls-Supplementary_Table_S1-Unnamed_15
Caption: Supplementary Table S1

Genes (51): ACTG2 ADGRG4 ANXA8L1 APCDD1L ARSI ASPN C9 CACNA1C CACNA1G CAMK2A CCN4 CLMP COL8A1 CRISPLD2 DACT3 DIO2 DIRAS1 ENOX1 EPB42 FAM180A FGF7 HSPB7 IFNK INSRR KIF26B KLF17 LELP1 MYH2 NCAM2 NKX2-3 OLIG1 OR4C16 OR4D10 OR5A2 P4HA3 PHOX2B PIEZO2 PODN PRKG1 PTGFR RFLNA RGS4 SFRP2 SLC22A3 SLITRK1 SSC5D SVEP1 TLL1 VAT1L VIP ZFHX4
Column: srep26001-s1.xls-Supplementary_Table_S1-Unnamed_16
Caption: Supplementary Table S1

Genes (53): ANXA10 ARHGEF38 AXDND1 BEND2 C9orf57 CELA3A CNPY1 CRCT1 CSAG2 CST11 CYP11B1 DEFB121 DNAJC5G DPPA3 FOXD4L6 IFNA17 IFNL1 MAGEB4 MMD2 MNX1 MUC17 MYL10 NPAP1 NPHS2 NYX OR10H3 OR10X1 OR4D2 OR4F15 OR4L1 OR52A1 OR52A5 OR52M1 OR52R1 OR5D14 OR6T1 OR9G9 PLSCR5 POM121L12 RNF186 ROPN1 RPL10L SERPINA11 SHH SLC22A12 SSX4 SULT1C3 TARM1 TFAP2B TFAP2D TSPAN19 UNCX VCX2
Column: srep26001-s1.xls-Supplementary_Table_S1-Unnamed_17
Caption: Supplementary Table S1

Genes (7): C2 C3 C4A C5 C6 C7 C9
Column: srep26001.nxml--Subtypes
Caption: in the following four biological processes: immunoactivity, hormone metabolic, mesenchymal development and MAPK signaling (**Table 2**)  Nine SOC subtypes across the four biological processes and MUC gene familyC1C2C3C4C5C6C7C8C9

Paper: PMC4868982
